Gene lists read by software from the paper's tables and supplementary files (Rummagene). Names were converted to human gene symbols, whatever the organism studied; row order is not kept.

Genes (50): ANGPT1, BMP2, CCN5, CD36, CDCA8, CKAP2L, COL8A1, COXFA4L2, CXCL6, CYP1A1, CYTL1, EDIL3, EFEMP1, F3, FABP3, FBXO32, GABBR2, GDF15, GPC4, GREM1, HJURP, HRK, HS3ST2, IL1RN, IL33, KIF11, KIF2C, KIFC1, LIF, LSAMP, MAF, MTSS1, NCAPH, NUF2, OXTR, PENK, PLK1, PRG4, PSG5, PTGIS, PTHLH, PTX3, SERPINB2, SFRP4, SLC16A6, SPON2, TENM2, TNFRSF11B, UBE2C, WNT5A
Column: 41598_2025_34688_MOESM1_ESM.docx-1-gene

Paper: PMC12864902
